Gene lists read by software from the paper's tables and supplementary files (Rummagene). Names were converted to human gene symbols, whatever the organism studied; row order is not kept.

Genes (56): POLR3A STXBP1 TRAF7 NACC1 HDAC4 GALNT2 TSC2 RIMS2 CNTNAP2 RAD21 CTNNA2 NF1 SIK1 ADNP TBX1 CHD7 FOXP1 PPP2CA NIPBL SYT1 BRAF MEF2C ALDH1A3 YWHAG PSMD12 PTEN USP9X PHIP RNF135 EBF3 PAK1 UNC13A AP1S2 UBE3A PCDH19 CHD8 DLL1 BCL11A RALA XPC SIN3A MTOR TRIP12 ARHGEF9 PACS2 PRODH HCFC1 PRKD1 RAC1 POU3F3 RPS6KA3 KAT6A RORA HEPACAM EP300 SLC1A2
Column: web_material_kvae003.pdf-0-Ensembl_-_ID; web_material_kvae003.pdf-0-Gene_name

Paper: PMC11044813
